Gene lists read by software from the paper's tables and supplementary files (Rummagene). Names were converted to human gene symbols, whatever the organism studied; row order is not kept.

Genes (14): NCAM1 CD5 CD4 TIA1 PAX5 FCER2 TNFRSF8 ALK PTPRC CD7 CR2 CD8A CD2 MME
Column: v1.xml-TABLE_2-Stain

Paper: PMC4085049
